Gene lists read by software from the paper's tables and supplementary files (Rummagene). Names were converted to human gene symbols, whatever the organism studied; row order is not kept.

Genes (28): AHRR ALG10 ANKRD30BL BEND7 CDC16 CHST14 CHST5 CLDN23 CR1 DDX11 DYNC2I1 FEM1A GIMD1 GLRX3 GPR39 KLRB1 MAP2 MOBP NAALAD2 PCNX1 PCSK9 PGBD5 PLEKHA4 RAB11FIP5 SELENOM SFT2D3 SPON1 ZNF564
Column: ddy206.nxml--Nearest_gene
Caption: mapped to these previously implicated regions (Table 1), while 34 appeared to be novel (**Table 2**)  CpG sites displaying POEs at least 2Mb apart from known imprinted lociFAM231CPCSK9CR11PGBD5LINC01115RAB11FIP5SFT2D3GPR39MAP2MOBPGIMD1AHRR5LOC105374727LOC102724152CCT6P37WDR60CLDN23BEND7ANKRD30BP3GLRX3SPON1NAALAD2KLRB1DDX11ALG10CDC16PCNX1ELK2AP14CHST14CHST5FEM1AZNF564PLEKHA4SELENOM

Genes (81): ACTL10 AHRR ALG10 ANKRD30BL BEND7 BLCAP BTNL9 CDC16 CFAP251 CHD7 CHST14 CHST15 CHST5 CLDN23 CR1 CR1L DDX11 DIRAS3 DLK1 DNAJB13 DRAXIN DYNC2I1 FAM50B FEM1A GET1 GIMD1 GLRX3 GNAS GPR39 GRB10 HECW1 IGF1R IGF2 IGF2R INS KCNG2 MAP2 MEFV MEST MOBP MYOM2 NAA60 NAALAD2 NAP1L5 NNAT NUDT12 PARD6G PCNX1 PCSK9 PEG3 PGBD5 PLAGL1 PLEKHA4 PRMT2 PTCHD3 RAB11FIP5 RASGEF1C RB1 RBMXL2 REEP3 REG3G SELENOM SFT2D3 SLC46A2 SNRPN SNU13 SPATA33 SPON1 TCF20 TRAPPC9 TRPC3 TTC23 UPK3B VPS26C WDR27 ZNF174 ZNF331 ZNF564 ZNF597 ZNF75A ZSCAN1
Column: ddy206_supp.xlsx-Supplementary_Table_1-Unnamed_5
Caption: SNP exerting POEs with a P-value less than our Bonferroni significance threshold of 3.7E−10 (**Supplementary Material, Table S1**)  Click here for additional data file

Genes (82): ACTL10 AHRR ALG10 ANKRD30BL BEND7 BLCAP BTNL9 CDC16 CFAP251 CHD7 CHST14 CHST15 CHST5 CLDN23 CR1 CR1L DDX11 DIRAS3 DLK1 DNAJB13 DRAXIN DYNC2I1 FAM50B FEM1A GET1 GIMD1 GLRX3 GNAS GPR39 GRB10 HECW1 IGF1R IGF2 IGF2R INS KCNG2 KLRB1 MAP2 MEFV MEST MOBP MYOM2 NAA60 NAALAD2 NAP1L5 NNAT NUDT12 PARD6G PCNX1 PCSK9 PEG3 PGBD5 PLAGL1 PLEKHA4 PRMT2 PTCHD3 RAB11FIP5 RASGEF1C RB1 RBMXL2 REEP3 REG3G SELENOM SFT2D3 SLC46A2 SNRPN SNU13 SPATA33 SPON1 TCF20 TRAPPC9 TRPC3 TTC23 UPK3B VPS26C WDR27 ZNF174 ZNF331 ZNF564 ZNF597 ZNF75A ZSCAN1
Column: ddy206_supp.xlsx-Supplementary_Table_3-Unnamed_1; ddy206_supp.xlsx-Supplementary_Table_7-Unnamed_1
Caption: SNP exerting POEs with a P-value less than our Bonferroni significance threshold of 3.7E−10 (**Supplementary Material, Table S1**)  Click here for additional data file

Genes (70): AMPD3 CDH15 CDK2AP1 CHD7 CMTM8 DIO3 DIRAS3 DLGAP2 DLK1 DNMT1 DOCK1 EPS15 FAM50B FGF12 FMNL2 G0S2 GATA4 GET1-SH3BGR GNAS GRB10 HECW1 HTR5A IGF1R IGF2 INS LGALS8 LRRTM1 MAGI2 MCTS2 MS4A2 MYCN MYOM2 NAA60 NAP1L5 NCOA3 NNAT NUDT12 P2RY6 PAK1 PAPPA2 PARD6G PDE4D PEG3 PEX5 PGD PRMT2 PTCHD3 RB1 REEP6 RET SFMBT2 SLC10A2 SLC22A3 SLC46A2 SNU13 SORD SQSTM1 ST8SIA1 TCF20 TGFB3 TRAPPC9 TRPC3 VPS26C WDR27 ZDBF2 ZFP90 ZNF215 ZNF331 ZNF597 ZNF98
Column: ddy206_supp.xlsx-Supplementary_Table_3-Unnamed_16
Caption: SNP exerting POEs with a P-value less than our Bonferroni significance threshold of 3.7E−10 (**Supplementary Material, Table S1**)  Click here for additional data file

Paper: PMC6077796
